Paper: PMC8417254
Source: Rummagene, which extracts columns of genes from supplementary tables. Genes are given as human symbols even where the study used another organism, and not in the table's order.

Column: 12276_2021_647_MOESM1_ESM.docx-0-Genes
Caption: each sample. All primers were synthesized by Sangon Biotech Co., Ltd (Shanghai, China) (Table **S1**)  Supplemental information
Genes (5): ABCG2, GAPDH, KLF4, HMGB3, SOX2
